Paper: PMC12184169 (part 4 of 9)
Gene lists read by software from the paper's tables and supplementary files (Rummagene). Names were converted to human gene symbols, whatever the organism studied; row order is not kept.

Column: KCCY_A_2402191_SM0083.xlsx-OVCAR3-HighGene3
Genes (1376): ABCB6, ABCB9, ABCD3, ABCG1, ABCG2, ABHD12, ABHD5, ABI1, ACACA, ACAD9, ACADM, ACD, ACO1, ACOT7, ACOT8, ACSS2, ACTL6A, ACTR3, ACTR3B, ADAM10, ADAM15, ADAM8, ADCY3, ADCY6, ADD1, ADIPOR1, ADM, ADORA2B, ADRA2B, AFG3L2, AGPAT5, AGRN, AGT, AHI1, AHR, AK2, AK3, AKAP12, AKAP8L, AKAP9, AKR7A2, AKT1, AKT2, ALCAM, ALDH1A3, ALDH4A1, ALDOA, ALDOC, ALG10, ALKBH1, AMDHD2, AMFR, AMIGO2, AMOT, AMPD3, ANAPC11, ANGPT4, ANGPTL4, ANK3, ANO1, ANXA1, ANXA2, ANXA3, ANXA4, AP1B1, AP1M1, AP1S2, AP2B1, AP3B1, AP3M2, AP3S1, APC, APH1A, API5, APLP1, APOBEC3C, APOBEC3F, APOE, APOL1, APP, APPL1, AQP1, ARAF, ARAP1, ARF6, ARHGDIB, ARHGEF18, ARHGEF3, ARHGEF7, ARID4A, ARID4B, ARL13B, ARL3, ARL6IP5, ARPC1A, ARPC2, ARRB2, ARRDC3, ASAP1, ASB1, ASCC3, ASF1B, ASL, ASPH, ATAD1, ATF2, ATF6B, ATG16L1, ATG3, ATG5, ATG7, ATP10B, ATP13A2, ATP1B1, ATP2A2, ATP2C1, ATP6AP2, ATP6V1A, ATP6V1B2, ATP6V1E1, ATP6V1F, ATP6V1H, ATP7A, ATP8B1, ATXN10, ATXN3, AURKA, AURKB, AXIN2, AXL, B2M, B4GALT1, B4GALT6, BACE2, BAK1, BARD1, BATF, BBS2, BCAN, BCAR3, BCKDHA, BCL2L11, BCL6, BECN1, BID, BIRC2, BIRC3, BIRC5, BLM, BLOC1S2, BMP2, BMP4, BMPR1A, BMPR2, BPNT2, BRAF, BRCA1, BRCA2, BRD1, BRK1, BUB1, BUB1B, BUB3, C1D, C1GALT1, C1QTNF6, CA2, CAB39, CAB39L, CAD, CALM1, CALM2, CALM3, CAMK2D, CAMK2G, CAMTA2, CANX, CAPN1, CAPZA1, CASP3, CASP7, CASP8, CAST, CATSPER1, CAV1, CAV2, CBFB, CBX3, CCNA2, CCNB1, CCNB2, CCNC, CCND3, CCNF, CCNT1, CCP110, CCT4, CCT6A, CD14, CD276, CD2AP, CD320, CD46, CD47, CD83, CD9, CDC123, CDC20, CDC23, CDC25A, CDC25B, CDC25C, CDC42, CDC45, CDC6, CDC73, CDH17, CDK1, CDK19, CDK2, CDK4, CDK5RAP2, CDK6, CDKN1B, CDKN2A, CDKN2C, CDKN2D, CDON, CDS1, CENPA, CENPH, CENPM, CENPN, CENPT, CEP250, CEP43, CEP57L1, CEPT1, CFH, CFLAR, CHAF1A, CHD1, CHEK1, CHEK2, CHMP2B, CHMP4B, CHMP4C, CHMP5, CHST11, CHST12, CHST14, CHUK, CIB2, CLASP2, CLDN12, CLK4, CLN5, CLSTN1, CLU, CMAS, CMPK1, CMPK2, CNDP2, CNFN, CNNM4, CNOT1, CNOT7, CNOT8, COG4, COG8, COL13A1, COL16A1, COPS8, COQ2, COQ5, COTL1, COX8A, CPAP, CPEB2, CPEB3, CPNE3, CPOX, CPSF2, CPSF4, CPT2, CRAT, CRCP, CREB1, CROT, CRY1, CSE1L, CSGALNACT2, CSPG5, CST1, CTBS, CTCF, CTNNA1, CTNNB1, CTNNBIP1, CTNND1, CTSS, CUL1, CUL2, CUL3, CUL4A, CUL7, CXCL16, CYB5R4, CYFIP1, CYP1B1, CYP2R1, CYP2W1, DAB2IP, DAG1, DAGLB, DAZAP1, DBF4B, DBNL, DBT, DCK, DCLRE1C, DCP2, DCUN1D4, DDB2, DDIT4, DDR1, DDX11, DDX50, DDX60, DEDD2, DEFB1, DEGS1, DENND1A, DENND1B, DENR, DERA, DERL1, DGAT2, DGKQ, DHFR, DHRS9, DHX58, DHX9, DIAPH1, DICER1, DLAT, DLD, DLST, DMBX1, DNA2, DNAJA4, DNAL4, DNASE1, DNM2, DNM3, DNMT1, DNMT3B, DOCK7, DPCD, DPM1, DPY19L1, DSC2, DSCC1, DSG2, DSTN, DUT, DVL1, DVL2, DYNC1I2, E2F1, ECE1, ECT2, EDEM1, EED, EEF1A2, EEF2K, EGFR, EGLN1, EHD4, EIF2AK2, EIF2AK3, EIF2B3, EIF2S1, EIF3B, EIF4A2, EIF4A3, EIF4E, ELF1, ELFN2, ELOVL7, ELP4, EMP2, ENO1, ENOPH1, ENPP4, EPAS1, EPS15, ERCC2, ERI2, ERLIN1, ERLIN2, EXOC2, EXOC3, EXOSC6, EXOSC8, EZH2, F11R, FA2H, FADD, FAF1, FAM162A, FANCA, FANCD2, FANCI, FANCM, FAS, FASTKD2, FBXO31, FBXO45, FBXO5, FBXO7, FBXW11, FBXW7, FCHO2, FDXR, FEM1B, FIG4, FIGNL1, FIS1, FKBP5, FLCN, FLNA, FLOT2, FLT3LG, FMR1, FNIP1, FOXM1, FOXO3, FPGS, FSTL3, FUCA1, FUCA2, FUT3, FYN, FZD5, FZD6, FZD7, GAB1, GAD1, GAL3ST1, GALK2, GALNT11, GART, GCC1, GCH1, GCLC, GCLM, GDI1, GEMIN2, GEN1, GGCT, GGCX, GGH, GJB2, GJB6, GLCE, GLI2, GLS, GMPS, GNA11, GNA13, GNA15, GNAI3, GNB1, GNB2, GOLGA7, GOT1, GOT2, GPAA1, GPC1, GPCPD1, GPI, GPR87, GPSM2, GRB2, GSK3B, GSN, GSR, GTF2H1, GTF2H3, GUSB, GYS1, HADH, HAUS2, HCAR2, HCAR3, HDAC10, HDAC2, HDAC3, HDAC4, HDAC6, HDDC3, HERC1, HEXA, HEXB, HFE, HIF1A, HIPK1, HK1, HK2, HLA-A, HLA-B, HMGA1, HMGB1, HMGB2, HMGCL, HMMR, HMOX1, HNF4G, HNRNPA2B1, HNRNPC, HNRNPD, HOMER1, HOOK2, HOOK3, HOXA1, HOXA11, HOXA5, HOXA9, HPRT1, HS2ST1, HSP90AA1, HSP90AB1, HSP90B1, HSPA8, HSPA9, HSPD1, HTT, HUS1, IARS2, IBTK, IDE, IFI6, IFIH1, IFNAR1, IFNGR1, IFT122, IKBKB, IKBKG, IL15, IL18, IL1RN, ILK, IMMP2L, IMPA1, IMPA2, IMPDH1, IMPDH2, INPP4B, INPP5D, INPP5E, INPP5F, INSIG1, INSIG2, INTS10, INTS2, IQGAP1, IQGAP3, IQSEC2, IRAK1, IRAK4, IRF3, IRF5, IRF9, ISCA2, ITGA3, ITGA6, ITGB1, ITGB1BP1, ITGB5, ITPKA, ITPKB, ITPR1, ITPR3, JAG1, JAG2, JAK2, JAK3, KAT2B, KCNAB2, KCNK5, KCNMB4, KCNQ1, KCTD11, KDM1A, KDM4B, KDM6A, KHK, KIF11, KIF14, KIF20B, KIF23, KIF2C, KIF4A, KITLG, KLC1, KLK8, KNTC1, KPNA2, KPNA5, KPNB1, KRAS, LAMB3, LAMP1, LAMP2, LARS2, LBR, LDHA, LEO1, LEPR, LIF, LIG1, LIG3, LIMD1, LIMK1, LIMK2, LIPE, LIPG, LLGL1, LMAN2, LMNA, LONP2, LPCAT2, LPCAT4, LPIN2, LRG1, LRP11, LRP6, LRP8, LRTOMT, LSM4, LSM6, LYN, LYPLA1, MAD2L1, MALT1, MAN2A1, MAP2K1, MAP2K2, MAP2K4, MAP2K5, MAP3K1, MAP3K2, MAP3K3, MAP3K4, MAP3K5, MAP3K6, MAPDA, MAPK1, MAPK11, MAPK12, MAPK13, MAPK14, MAPK3, MAPK7, MAPK9, MBD1, MBD4, MBOAT7, MBTPS2, MCM4, MCM7, MDM2, MED16, MED22, MED30, MELK, MEPCE, MERTK, MET, METAP1, METTL25B, METTL2A, METTL2B, METTL3, MGAT3, MGST3, MICA, MILR1, MIS18A, MKNK2, MNX1, MOCOS, MORC3, MORF4L1, MPZL2, MRI1, MRPL37, MRPS7, MSH2, MSH3, MSH6, MSMO1, MT2A, MTAP, MTCH1, MTMR2, MTR, MUC1, MUC13, MUC16, MUL1, MX1, MYEF2, MYH14, MYH9, MYO5B, MYOF, NAA25, NAGLU, NAIF1, NAPSA, NBN, NCAPD3, NCAPG, NCAPH, NCK1, NCKAP1, NCOA1, NCOA2, NCOR2, NDEL1, NDFIP1, NDNF, NDRG1, NDUFS1, NDUFS2, NDUFV1, NEDD4, NEDD4L, NEIL2, NEK2, NEK6, NES, NF2, NFATC4, NFE2L2, NFYB, NIPAL3, NLE1, NMT2, NMU, NOD1, NOL3, NOTCH2, NPHP3, NPHP4, NPLOC4, NPTN, NR1H2, NR1H3, NR2F2, NRP1, NTF4, NTSR1, NUCKS1, NUDT12, NUMB, NUP107, NUP43, NUP62, NUP85, NUP93, OAZ2, OGDH, OGG1, OPA1, OPN3, OPTN, ORAI2, ORC1, ORC5, OSBP, OSGEP, OXR1, OXSM, P2RX4, P2RY2, P4HA1, PADI2, PAFAH1B1, PAK2, PAK4, PALS1, PANK2, PAOX, PAPOLA, PARD3, PARP1, PARP10, PARP2, PAWR, PAXIP1, PCCA, PCCB, PCF11, PCGF5, PCM1, PCNA, PDCD10, PDE4A, PDE5A, PDE8A, PDE9A, PDGFA, PDGFB, PDGFC, PDIA3, PDK1, PDK3, PDS5A, PDXK, PDXP, PDZK1, PEA15, PELI1, PELO, PEPD, PER1, PEX11A, PEX7, PFKFB3, PFKP, PFN2, PGAM1, PGK1, PGM1, PGM2, PHB2, PHF20, PHLDA3, PHYH, PIF1, PIGB, PIGK, PIGS, PIGX, PIK3C3, PIK3CB, PIK3R1, PIK3R4, PIN1, PITX2, PKD1, PKN1, PLA2G4A, PLAU, PLCD1, PLCE1, PLEKHA1, PLEKHA8, PLK1, PLOD1, PLOD2, PLOD3, PLS1, PLSCR4, PLTP, PLXNB2, PMEL, PMEPA1, PML, PMPCB, PMS2, PNP, PNPLA8, PNPT1, PODXL, POFUT4, POLA1, POLD1, POLD3, POLE3, POLG, POLR2A, POLR2B, POLR2D, POLR2G, POLR3F, POLR3G, POP1, POR, PPARA, PPARD, PPARG, PPARGC1B, PPCDC, PPFIA4, PPID, PPM1A, PPM1B, PPOX, PPP1CB, PPP1CC, PPP1R13L, PPP1R3D, PPP2CB, PPP2R2A, PPP2R3C, PPP2R5A, PPP2R5C, PPP3CB, PPP5C, PPT1, PRCP, PRDX1, PRDX2, PRDX3, PRDX4, PRELID1, PRIM1, PRKAG2, PRKAR1A, PRKCA, PRKCE, PRKCH, PRKCI, PRKDC, PRKRA, PRMT2, PRMT3, PRMT5, PRNP, PROM2, PRPF40A, PRPS1, PRPS2, PRTFDC1, PSAP, PSEN1, PSMA2, PSMA6, PSMA7, PSMB2, PSMC1, PSMC2, PSMC6, PSMD1, PSMD10, PSMD11, PSMD8, PTBP2, PTEN, PTGES, PTGES3, PTGS1, PTK2, PTK2B, PTK6, PTPN1, PTPN11, PTPN14, PTPN3, PTPRJ, PUM1, PYGL, RAB10, RAB11FIP5, RAB14, RAB18, RAB1A, RAB20, RAB21, RAB27A, RAB28, RAB33B, RAB3A, RAB3GAP1, RAB7B, RABGEF1, RAC1, RAC2, RAC3, RACGAP1, RAD50, RAD51, RAD51B, RAD54B, RAET1L, RAF1, RALA, RALB, RAN, RAP1A, RAP2A, RAPGEF6, RARA, RARG, RARRES2, RASA1, RASA2, RASA4, RASGRF1, RBL1, RBM14, RBM17, RBPJ, RBX1, RECQL5, RELA, RELB, REPS2, RER1, REST, RFC1, RFC2, RFC3, RGS17, RHEB, RHOA, RIGI, RINT1, RIPK1, RNASEH2A, RNF111, RNF128, RNF2, RNF31, RNF4, RNF6, RNF8, RNPEP, RNPS1, ROCK1, RORC, RPA1, RPA2, RPA3, RPF2, RPL41, RPN1, RPN2, RPS5, RPS6KA4, RPS6KA5, RPS6KA6, RPUSD3, RRAGA, RRAGC, RRM1, RRM2, RRM2B, RTF1, RUNX2, RXRA, RYK, SACK1D, SAMD8, SAMHD1, SAT1, SCAP, SCARB1, SCO1, SDC1, SDCBP, SDF2L1, SDHAF1, SDHB, SEC23A, SEC24A, SEC24B, SEH1L, SEMA3A, SEMA4B, SEMA6B, SERINC1, SERPINE1, SETD3, SFXN1, SGK2, SH3GLB1, SH3TC2, SHC1, SHMT1, SHMT2, SHOC2, SHPK, SIRT1, SIRT7, SIVA1, SIX4, SKIC8, SKP1, SKP2, SLBP, SLC11A1, SLC11A2, SLC12A7, SLC16A3, SLC16A7, SLC17A5, SLC19A1, SLC25A13, SLC25A17, SLC25A24, SLC26A9, SLC27A2, SLC29A4, SLC2A1, SLC30A1, SLC30A5, SLC31A1, SLC35A3, SLC35B3, SLC35E3, SLC39A1, SLC39A6, SLC3A1, SLC4A11, SLC50A1, SLC6A20, SLC6A8, SLC7A1, SLC9A2, SLCO1B3, SLCO3A1, SMAD1, SMAD2, SMAD3, SMAD4, SMARCA2, SMC1A, SMC4, SMPD1, SMPD3, SMTN, SMURF1, SNAPC3, SNIP1, SNRNP40, SNRPA1, SNRPD3, SNX4, SNX8, SOCS5, SOD1, SORD, SORL1, SOSTDC1, SPAG16, SPAG5, SPAST, SPINT1, SPNS2, SPPL2A, SPRED1, SPTBN1, SPTLC1, SREBF1, SREBF2, SRI, SRP68, SRPK2, SRR, SRSF9, SSX2IP, ST14, ST3GAL6, ST6GALNAC2, STARD13, STAT1, STAT2, STAT3, STAT5A, STAT5B, STEAP1, STEAP2, STIM1, STK11, STK25, STK3, STK38, STK39, STMN1, STRADB, STRN, STUB1, STX1A, STX2, STXBP3, SUCLG1, SUCLG2, SUFU, SUMO2, SUV39H1, SUZ12, SYBU, SYK, SYNJ1, TAB1, TAB2, TACSTD2, TADA3, TAF11, TAF1A, TAF9B, TARDBP, TARS2, TBK1, TBL1XR1, TBP, TCEA1, TCN2, TCP1, TEC, TECPR1, TERF1, TESK2, TFAM, TFDP1, TFIP11, TFRC, TGFB1I1, TGFBR1, TGFBR2, TGFBR3, TH, THBS1, THOC3, THRA, THRAP3, TIAL1, TIMM17A, TIMP4, TIPE1, TIRAP, TK1, TMBIM6, TMED2, TMEM59, TMEM79, TMF1, TMLHE, TMOD3, TNFAIP3, TNFRSF10A, TNFSF10, TNIP1, TNKS, TNKS2, TNNC1, TNPO1, TOB1, TONSL, TPI1, TPR, TPX2, TRADD, TRAF1, TRAF2, TRAIP, TRAP1, TRERF1, TRIM16, TRIM28, TRIM37, TRIM38, TRIP13, TRIP6, TRMT1L, TRMU, TSC1, TSC2, TSEN54, TSKU, TSPO, TTC9C, TTLL1, TUBB2A, TUBGCP5, TWF2, TXNDC12, TXNIP, TYK2, TYMS, UAP1L1, UBA6, UBAC2, UBE2B, UBE2D1, UBE2D2, UBE2D3, UBE2V2, UBE3A, UBQLN1, UBR5, UCKL1, UFL1, UFSP2, UGGT1, UGP2, UGT1A6, UHRF2, UIMC1, ULK1, UNC119, UNC13B, UNC13D, UNC93B1, UNG, UPF1, UPK3A, UPP1, USP12, USP13, USP14, USP15, USP18, USP19, USP25, USP46, USP8, USP9X, UTP18, UTP23, VAC14, VAMP2, VAMP3, VANGL2, VAPA, VAPB, VCP, VDAC1, VDAC2, VDAC3, VDR, VEGFA, VKORC1, VLDLR, VMA21, VPS29, VPS33B, VPS4A, VPS4B, VRK1, WASF2, WBP4, WDPCP, WDR5, WEE1, WHAMM, WIPI2, WNK1, WNT7B, XIAP, XPNPEP3, XPO1, XRCC4, XRCC5, XRCC6, XRN1, XYLT2, YAP1, YEATS2, YES1, YKT6, YWHAB, YWHAH, YWHAQ, YWHAZ, ZC3HAV1, ZDHHC18, ZFP36L1, ZNF148, ZNF473, ZNF675

Column: KCCY_A_2402191_SM0083.xlsx-OVCAR3-HighGene4
Genes (1613): AACS, ABCB8, ABCD3, ABCG1, ABHD10, ABHD5, ABI1, ABL2, ABTB2, ACAA2, ACACA, ACAD9, ACADM, ACAT1, ACO2, ACOT7, ACOT8, ACOX1, ACSL3, ACSL4, ACTR3, ACTR3B, ACVR1, ADAM10, ADAM15, ADAM17, ADAM19, ADAM8, ADCY3, ADCY4, ADCY6, ADD1, ADI1, ADIPOR1, ADK, ADM, ADORA2B, ADRA2B, AFG3L2, AGPAT5, AGRN, AGT, AHCYL1, AHI1, AHR, AK2, AK3, AK4, AKAP12, AKAP9, AKR7A2, AKT1, AKT2, ALDH1A3, ALDH3A2, ALDH4A1, ALDH9A1, ALG5, ALG9, AMDHD2, AMFR, AMOT, AMPD3, ANAPC1, ANAPC11, ANGPT4, ANGPTL4, ANKRD17, ANLN, ANP32B, ANXA1, ANXA2, ANXA3, AP1G1, AP1M1, AP1S1, AP1S2, AP2A1, AP2B1, AP3B1, AP3M1, AP3M2, APC, APEX1, APH1A, APIP, APOBEC3C, APOBEC3G, APOH, APOL2, APP, AQP1, ARAF, ARF6, ARFGEF1, ARHGAP35, ARHGDIB, ARHGEF18, ARHGEF5, ARHGEF7, ARID1A, ARID2, ARID4B, ARL6IP1, ARL6IP5, ARNT, ARPC1A, ARPC2, ARPC4, ARPC5, ARPP19, ARRDC3, ARSK, ASB1, ASCC1, ASF1B, ASH1L, ASL, ASPH, ASXL1, ATF1, ATF2, ATG16L1, ATG4C, ATG5, ATG7, ATM, ATP10B, ATP13A2, ATP1B1, ATP2A2, ATP6AP2, ATP6V1A, ATP6V1B2, ATP6V1F, ATP6V1H, ATP7A, ATP8B1, ATP9B, ATR, AURKA, AURKB, AXIN2, AXL, AZIN1, B2M, B3GNT2, B4GALT1, BAD, BAIAP2L1, BATF, BAX, BAZ2A, BBS2, BCAP31, BCKDHA, BCKDK, BCL2L2, BCL6, BCOR, BECN1, BHLHA15, BID, BIRC2, BIRC3, BIRC5, BLCAP, BLM, BMAL1, BMAL2, BMP2, BMP4, BMPR1A, BMPR2, BOP1, BPNT1, BPNT2, BRAF, BRCA1, BRCA2, BRF2, BST2, BTBD9, BTG1, BUB1, BUB1B, BUB3, C1GALT1, C1GALT1C1, C1QBP, CA2, CA9, CAD, CALM1, CALM2, CALM3, CALR, CAMK2D, CAMTA2, CAPN1, CAPN2, CAPN7, CAPZA2, CAPZB, CASK, CASP3, CASP7, CASP8, CATSPER1, CAV1, CAV2, CBL, CBX3, CCDC22, CCDC47, CCNA2, CCNB1, CCNB2, CCNC, CCND3, CCNE1, CCT4, CCT6A, CCT8, CD276, CD44, CD59, CD83, CD9, CDC20, CDC23, CDC25A, CDC25C, CDC27, CDC42, CDC45, CDC50B, CDC6, CDC73, CDCA5, CDH1, CDH24, CDK1, CDK19, CDK2, CDK4, CDK5, CDK5R1, CDK5RAP3, CDK6, CDKN1B, CDKN2A, CDKN2C, CDKN2D, CDON, CDT1, CEBPB, CELSR1, CENPA, CENPI, CENPM, CENPN, CEP120, CEP20, CEP41, CEP43, CEP57, CEP72, CEPT1, CERS5, CFDP1, CFH, CFL1, CFL2, CFLAR, CHD7, CHEK1, CHEK2, CHMP1A, CHMP2B, CHMP4A, CHMP4B, CHMP4C, CHMP5, CHRM3, CHRNA5, CHST11, CHST12, CHST14, CHSY1, CHUK, CIB1, CISD1, CITED2, CKS2, CLASP2, CLK1, CLN5, CLOCK, CLP1, CLSTN1, CLTC, CLU, CMPK2, CNDP2, CNOT6L, CNOT7, CNOT8, COBL, COG3, COL13A1, COL16A1, COL18A1, COPS5, COQ2, COX15, COX18, CPAP, CPEB3, CPOX, CPSF2, CPT2, CRAT, CREB1, CRIM1, CRKL, CROT, CRTC3, CRY1, CRY2, CSGALNACT2, CSK, CSNK1D, CSNK2B, CSPG5, CTBS, CTCF, CTDSPL2, CTNNA1, CTNNB1, CTSD, CTSS, CUX1, CXADR, CYB5R2, CYB5R3, CYBA, CYFIP1, CYP1B1, CYP2R1, CYP51A1, CYTH1, DAG1, DAGLB, DAZAP1, DBNL, DCK, DCLRE1C, DCP2, DCTPP1, DCUN1D5, DDB1, DDB2, DDHD2, DDIT4, DDX3X, DEDD2, DEGS1, DEK, DENND1A, DENND1B, DENR, DERA, DERL1, DGAT2, DGKQ, DHFR, DHRS4, DHX58, DIAPH1, DICER1, DIMT1, DIS3L2, DLAT, DLD, DLG1, DLGAP5, DLST, DMBX1, DNAJC3, DNAJC9, DNASE2, DNM2, DNM3, DNMT1, DNMT3B, DOK1, DPY19L4, DR1, DSCC1, DSG2, DUSP3, DUT, DVL1, DVL2, DYNLL2, DYRK1A, E2F1, E2F7, ECM1, ECT2, EDEM1, EED, EFNB2, EGFR, EGLN1, EGLN3, EHD2, EIF2AK2, EIF2AK3, EIF2AK4, EIF2S1, EIF2S2, EIF4A3, EIF4E, EIF4G1, EIF4H, ELAVL1, ELL, ELOVL1, ELOVL7, EMP2, ENO1, ENO2, ENPP4, EPAS1, EPHA1, EPS15, EPS8, ERCC2, ERI1, ERI2, ERLIN1, ESAM, ESCO2, ESD, EVPL, EXOC1, EXOC4, EXOC5, EXOSC8, EXOSC9, EZH2, F11R, F8, FADD, FANCA, FANCG, FANCI, FARSB, FAS, FBXL5, FBXO11, FBXO22, FBXO45, FBXO5, FBXO8, FBXW11, FBXW7, FDPS, FDXR, FECH, FEM1B, FEN1, FEZ2, FGD4, FGFRL1, FIG4, FIGNL1, FIS1, FKBP14, FKBP4, FKTN, FLCN, FLNA, FLOT2, FLT3LG, FMN1, FMR1, FNBP1L, FNIP1, FNTA, FOS, FOXM1, FOXO3, FOXO6, FUT7, FUT8, FYN, FZD5, FZD6, FZD7, G6PD, GABARAPL2, GAD1, GADD45GIP1, GALNT11, GALNT12, GAPDH, GART, GAS2L1, GCDH, GCLC, GCLM, GDI1, GDPD5, GEMIN4, GFPT1, GGH, GGT1, GGT7, GINS2, GINS3, GJB2, GJB6, GLA, GLCE, GLDN, GLI2, GLMN, GLS, GMFB, GMPPB, GMPS, GNA11, GNA12, GNA13, GNA14, GNA15, GNAI3, GNB1, GNB2, GNG12, GNG7, GOT1, GOT2, GPC1, GPCPD1, GPD1L, GPSM2, GPX1, GRB2, GRK6, GSK3B, GSN, GSS, GSTT1, GTF2A1, GTF2H1, GTF2H3, GTF2H4, GTF2IRD1, GUSB, GXYLT1, GYG1, H6PD, HADH, HAUS2, HDAC11, HDAC2, HDAC3, HDAC4, HDAC6, HEBP1, HERC1, HERPUD1, HES7, HEXA, HFE, HIF1A, HIPK1, HIPK3, HIVEP3, HK1, HK2, HLA-A, HLA-B, HMBS, HMGA1, HMGB1, HMGB2, HMGCL, HMOX1, HNRNPR, HOOK3, HOXA1, HOXA10, HOXA11, HOXA2, HOXA5, HOXA9, HP1BP3, HPN, HPRT1, HPS4, HPS6, HSD17B11, HSD17B12, HSF4, HSH2D, HSP90AA1, HSP90AB1, HSP90B1, HSPA14, HSPA8, HSPD1, HSPE1, HTRA2, HTT, IBTK, ICAM1, IDE, IDS, IFI44L, IFIH1, IFIT1, IFIT3, IFITM3, IFNAR1, IFNGR1, IFRD1, IFT122, IFT25, IGSF8, IKBKB, IKBKG, IL15, IL18, IL20RA, IL6ST, ILK, IMMP1L, IMMP2L, IMMT, IMPA1, IMPA2, IMPDH1, IMPDH2, ING2, INO80, INPP5A, INPP5D, INPP5F, INSIG1, INSIG2, INTS10, INTS7, INTU, IPMK, IQCB1, IQGAP1, IRAK1, IRAK2, IRAK4, IRF3, IRF5, IRF9, ISCA2, ISG15, ITGA3, ITGA6, ITGAV, ITGB1, ITGB1BP1, ITGB3BP, ITGB5, ITGB8, ITPKA, ITPKB, ITPR1, ITPR3, IVD, JAG1, JAG2, JAK2, JAK3, JMJD6, KAT2B, KATNA1, KCNAB2, KCNMB4, KCNQ1, KDM1A, KDM2B, KDM3A, KDM6A, KDSR, KHK, KIF18A, KIF20B, KIF23, KIF2C, KIF5B, KITLG, KLRC2, KMT2E, KPNA4, KRAS, KRIT1, LAMA5, LAMB3, LAMC1, LAMC2, LAMP1, LAMTOR1, LDHA, LDLR, LEMD3, LEO1, LGALS1, LGALS9, LGR4, LIF, LIG1, LIG3, LIMK1, LIPE, LIPG, LITAF, LLGL1, LMAN1, LMBRD1, LMNA, LNPEP, LOXL1, LPCAT2, LPCAT4, LPIN2, LPXN, LRP11, LRP6, LRP8, LSM11, LSM4, LSM5, LSM6, LYN, LYPLA1, MAD2L1, MAD2L2, MAGEA3, MAN1B1, MAN2A1, MAN2C1, MAP2K1, MAP2K5, MAP3K1, MAP3K2, MAP3K3, MAP3K4, MAP3K6, MAP3K7, MAPDA, MAPK1, MAPK11, MAPK12, MAPK14, MAPK3, MAPK7, MAPK9, MAPKAPK3, MAPKAPK5, MBD4, MBNL3, MBOAT2, MBOAT7, MBTPS1, MCM2, MCM7, MCTS1, MDH1, ME1, MECP2, MED1, MED30, MEPCE, MET, METTL14, METTL2A, METTL3, MFN2, MGAT1, MGAT3, MGAT4A, MGST1, MICA, MICALL1, MICALL2, MILR1, MKNK1, MKNK2, MLH1, MMAB, MMRN2, MNAT1, MNX1, MOB1A, MOCS3, MOV10, MPI, MPZL2, MRI1, MRPL20, MRPL39, MRPL44, MRS2, MSH2, MSH6, MSRA, MTAP, MTBP, MTF2, MTHFD1L, MTM1, MTMR2, MUC1, MUC13, MXI1, MYBL2, MYC, MYH9, MYO18A, MYO1D, MYO1E, MZT1, NAA15, NAA16, NAA35, NAA50, NAB1, NADK, NAGLU, NARS2, NBN, NCAPD2, NCAPD3, NCAPG2, NCBP1, NCK1, NCOA1, NCOA2, NCOA3, NDC80, NDFIP1, NDRG1, NDST2, NDUFB5, NDUFS2, NEDD4, NEDD4L, NEK2, NEK6, NEK7, NEO1, NES, NF1, NFATC4, NFE2L2, NFIL3, NFKBIA, NHERF1, NHERF4, NHP2, NLRX1, NME7, NMT2, NMU, NOD1, NOL3, NOL9, NOTCH1, NOTCH2, NPHP3, NPLOC4, NPNT, NR1H2, NR1H3, NR2F2, NR2F6, NR3C2, NRF1, NRIP1, NRP1, NSUN4, NTF4, NTSR1, NUDT1, NUMBL, NUP107, NUP155, NUP205, NUP43, NUP62, NUP85, NUP88, NUP93, NUP98, NVL, OAZ3, OGDH, OGG1, OPA1, OPHN1, OPN3, OPTN, ORC1, ORC3, OSBP, OSBPL8, OSGEPL1, OTUD1, OVOL1, OXSR1, P2RX4, P2RY2, P4HA2, PACSIN3, PAFAH1B1, PAICS, PAK2, PALS1, PAM, PANK1, PANK2, PANK3, PARD6A, PARP1, PARP10, PATL1, PAWR, PAXIP1, PBK, PC, PCBP2, PCCA, PCID2, PCNA, PCSK6, PDCD10, PDCD5, PDCD7, PDE10A, PDE5A, PDE9A, PDGFA, PDGFB, PDGFC, PDIA3, PDIA6, PDK1, PDK3, PDPK1, PDSS2, PDX1, PDXK, PDXP, PDZK1, PEA15, PELI1, PEPD, PER1, PERP, PEX11A, PEX11B, PEX12, PEX3, PEX5, PEX7, PFKL, PFKM, PFN2, PGAM1, PGK1, PGM2, PHB1, PHF8, PHKB, PHLDA3, PHYH, PI4K2B, PI4KB, PIAS1, PIAS3, PIF1, PIGF, PIGK, PIGO, PIGS, PIGU, PIH1D1, PIK3CA, PIK3CB, PIK3R1, PIK3R4, PIN1, PITX1, PITX2, PKD1, PKD2, PKMYT1, PKN1, PLA2G15, PLA2G4A, PLAG1, PLAGL2, PLAU, PLAUR, PLCE1, PLEKHA1, PLK1, PLK4, PLS1, PLSCR1, PLTP, PLXNA2, PLXNB2, PMEL, PML, PMM1, PMS2, PNP, PNPLA8, POLA1, POLA2, POLB, POLD1, POLD3, POLG2, POLH, POLR1D, POLR1F, POLR2A, POLR2B, POLR2D, POLR2G, POLR3F, POLR3GL, POLR3K, POMP, POP4, POR, POT1, PPARA, PPARD, PPARG, PPARGC1B, PPAT, PPIF, PPM1A, PPM1B, PPOX, PPP1CB, PPP1CC, PPP1R13L, PPP1R3B, PPP1R3D, PPP1R3F, PPP2CA, PPP2CB, PPP2R1B, PPP2R2D, PPP2R5A, PPP2R5C, PPP2R5D, PPP2R5E, PPP3CA, PPP3CB, PPP3R1, PPT1, PPWD1, PRAF2, PRCP, PRDX1, PRDX2, PRDX3, PRELID1, PRIM2, PRKAG2, PRKAR1A, PRKCA, PRKCD, PRKCE, PRKCH, PRKCI, PRKD2, PRKD3, PRKDC, PRKRA, PRMT2, PRMT5, PRPF18, PRPS2, PRTFDC1, PRX, PSAP, PSIP1, PSMA2, PSMA6, PSMA7, PSMB2, PSMC2, PSMD11, PSMD2, PSPH, PSRC1, PTEN, PTGES3, PTGS1, PTK2, PTK2B, PTK6, PTPMT1, PTPN1, PTPN11, PTPN12, PTPN14, PTPN3, PTPRF, PTPRJ, PUS7, PXN, PYGL, QSOX1, RAB10, RAB11FIP4, RAB11FIP5, RAB1A, RAB1B, RAB20, RAB21, RAB23, RAB27A, RAB2A, RAB3A, RAB3GAP1, RAB5C, RAB8B, RABGEF1, RAC1, RACGAP1, RAD1, RAD50, RAD51, RAD51B, RAD54L, RAD9A, RAF1, RALB, RAN, RANGAP1, RAP1A, RAP1B, RAP2A, RAP2B, RARA, RARG, RARRES2, RASA1, RASA2, RASA4, RASGRF1, RASSF1, RB1, RBBP8, RBFOX2, RBL1, RBM14, RBPJ, RBX1, RDX, REEP3, REN, REST, RFC2, RFC3, RFC5, RFWD3, RFX3, RGS12, RGS3, RHEB, RHOA, RIGI, RIPK1, RIPK2, RMI1, RMI2, RNASEL, RNF135, RNF2, RNF216, RNF31, RNF34, RNF4, RNF8, RNPS1, ROCK1, ROM1, RORC, RPA1, RPA2, RPA3, RPF1, RPL39, RPN1, RPN2, RPS10, RPS27A, RPS5, RPS6KA4, RPS6KA5, RPS9, RPSA, RRAGC, RRM1, RRM2B, RRP7A, RSF1, RTF1, RUNX1, RUNX2, RXRA, RYBP, S100A16, SACK1D, SACS, SAP30, SAR1B, SART3, SAT1, SAT2, SCARB1, SCARB2, SCEL, SDC1, SDCBP, SDHAF1, SDHB, SEC14L2, SEC24A, SEC24B, SEL1L, SEMA3A, SEMA4B, SEMA4D, SEMA6B, SENP2, SERINC5, SERPINE1, SERPINE2, SETX, SFXN1, SGK2, SGMS2, SH3GLB1, SH3KBP1, SHC1, SHMT1, SHMT2, SIN3A, SIPA1, SIRT1, SIRT3, SIVA1, SIX4, SKIC8, SKP2, SLC11A1, SLC11A2, SLC12A2, SLC12A4, SLC12A7, SLC15A2, SLC16A3, SLC16A7, SLC20A2, SLC22A5, SLC25A10, SLC25A17, SLC25A24, SLC25A36, SLC25A5, SLC26A9, SLC27A1, SLC28A1, SLC28A3, SLC29A4, SLC2A1, SLC2A8, SLC30A1, SLC31A1, SLC35A2, SLC35B3, SLC37A2, SLC38A1, SLC39A1, SLC39A5, SLC39A6, SLC39A8, SLC3A1, SLC40A1, SLC41A1, SLC44A1, SLC45A3, SLC4A11, SLC5A1, SLC67A1, SLC6A14, SLC6A20, SLC6A8, SLC7A1, SLC9A1, SLC9A2, SLU7, SMAD1, SMAD2, SMAD3, SMAD4, SMAD5, SMARCA5, SMARCD3, SMC4, SMC6, SMPD1, SMPD3, SMS, SMURF1, SNAP47, SNAPC1, SNIP1, SNRNP40, SNRPD3, SNX14, SNX17, SOCS5, SOD1, SORL1, SORT1, SOS1, SOSTDC1, SOX4, SP100, SP3, SPAST, SPIN1, SPINT1, SPRED1, SPRY1, SPTBN1, SPTBN2, SPTBN4, SPTLC1, SREBF1, SREBF2, SRI, SRP68, SRP9, SRPK2, SRSF4, SRSF9, SS18, SSR3, SSRP1, SSX2IP, ST3GAL3, ST3GAL4, ST3GAL6, ST6GALNAC2, STAG1, STARD13, STAT1, STAT2, STAT3, STAT5A, STAT5B, STEAP2, STEAP4, STIL, STIM1, STK10, STK11, STK24, STK25, STK3, STK39, STRADB, STUB1, STX12, STX1A, STXBP3, STXBP5, SUCLA2, SUCLG1, SUCLG2, SUFU, SUMF2, SUN2, SUV39H1, SUZ12, SVIP, SYK, SYT12, SYTL4, TAB1, TAB2, TACSTD2, TAF1, TAF3, TAF9B, TANC1, TARBP1, TARDBP, TBC1D10A, TBC1D22A, TBC1D5, TBCD, TBK1, TBL1XR1, TBPL1, TCEA1, TCF21, TCP1, TEAD1, TEC, TECR, TERF1, TET2, TFAP2A, TFB2M, TFDP1, TFEB, TFRC, TGFBR1, TGFBR2, TGFBR3, TH, THBS1, THNSL1, THNSL2, THOC1, THOC5, THRA, TINF2, TIRAP, TK1, TK2, TKT, TLR4, TMBIM6, TMED10, TMED2, TMED5, TMEM107, TMEM123, TMEM59, TMEM79, TMF1, TNFAIP3, TNFRSF10A, TNFRSF10B, TNFSF10, TNFSF13, TNIP1, TNNI3, TNNT1, TNPO1, TOB1, TOMM22, TOX2, TP53BP1, TP53BP2, TP73, TPBG, TPR, TRADD, TRAF2, TRAP1, TRIM16, TRIM28, TRIM32, TRIM4, TRIM68, TRIO, TRIP13, TRIP6, TRMU, TRNT1, TSC2, TSC22D3, TSKU, TSPAN5, TSPO, TSR2, TTC21B, TTK, TTLL1, TUBA1B, TUBB4B, TUBG1, TUBGCP3, TUBGCP5, TXNDC12, TXNIP, TYMS, TYRO3, UBA1, UBAC2, UBE2B, UBE2D1, UBE2D3, UBE2E2, UBE2H, UBE2K, UBE2L6, UBE2S, UBE2T, UBE2V2, UBE3A, UBL4A, UBQLN1, UBR1, UCKL1, UGGT1, UGGT2, UGP2, UGT1A10, UGT1A6, ULBP2, ULK1, ULK3, UNC119, UNC13D, UNG, UPF1, UPK3A, UPP1, UQCR10, UQCRC1, UQCRFS1, USP18, USP19, USP3, USP46, USP5, USP9X, UTP18, UTP20, UTP23, UXS1, VAMP1, VAMP2, VAMP3, VANGL2, VAPA, VAPB, VCL, VCP, VDAC1, VDAC2, VDR, VEGFA, VLDLR, VPS33B, VPS35, VPS4A, VPS4B, VPS54, VRK3, VTI1A, WASF2, WASL, WDPCP, WDR1, WDR5, WDR62, WEE1, WHAMM, WNT4, WNT7B, WTAP, WWP2, XAF1, XIAP, XPO1, XRCC2, XRCC5, XRCC6, XYLT2, YAP1, YEATS4, YKT6, YWHAB, YWHAG, YWHAH, YWHAQ, YWHAZ, ZBTB7B, ZC3H3, ZC3HAV1, ZDHHC12, ZMYND11, ZNF639, ZNF675
